Source: Rummagene, which extracts columns of genes from supplementary tables. Genes are given as human symbols even where the study used another organism, and not in the table's order.

Genes (62): AARSD1 ACAD11 ACADM ADISSP AP2M1 ARPC5L ATP13A1 C1QBP CDC26 CEP170 CHAF1B CYB5A DERA DNAJB6 DNAJC13 ECH1 EPPK1 ERCC5 EXOC6 FBXO3 FKBP9 GNB2 HIRIP3 HLA-C HMGCS1 HTT IDI1 IFT122 IFT140 IFT43 INF2 LSS MICALL1 NUCB1 NUDC NUMB NUP214 PIGK PIK3C3 PLEC PLXNB2 POLA1 POLA2 PRDX4 PREB PTPN23 RABL3 RICTOR S100A11 SLC25A11 SQSTM1 SUPT6H TMEM109 TMEM165 TRIM25 TTC21B TTN VPS45 WDR19 WDR35 WRNIP1 YIPF5
Column: mmc2.xlsx-IFT140_WT-gene

Genes (23): ARHGEF12 ATM ATP6AP1 CEP170 IFT122 IFT140 IFT43 IQGAP2 KIF15 MYO1C NCAM1 NUDC PAIP2 RABGEF1 SURF2 TAB2 TTC21B TULP3 USP13 VPS39 WDR19 WDR35 XPO4
Column: mmc2.xlsx-Exp_1-gene

Genes (19): ACYP1 BDH2 CNOT7 EMC4 EPPK1 HMGCS1 IFT122 IFT140 IFT43 MACF1 MAP9 MID1IP1 NUDC PPP1R8 PTRHD1 SDE2 TTC21B WDR19 WDR35
Column: mmc2.xlsx-Exp_2-gene

Genes (40): ALOX12B ANKRD52 ARF5 ATP10B CASP14 CCDC117 CETN2 COX17 CUTA DHX40 DSC1 GNA11 GOT1 HERC4 HINT2 IDI1 IFT122 IFT140 IFT25 IFT27 IFT43 KPRP MEA1 PDLIM7 PIGT RPLP2 RPS13 RPS25 S100A11 SLC2A1 STOM SYNE1 SYNJ2 TGM3 TOLLIP TTC21B TXN2 VDAC3 WDR19 WDR35
Column: mmc2.xlsx-Exp_3-gene

Genes (20): ACAD11 AMBRA1 ATG4B CHCHD1 FAR1 HSPA6 HTT IFT122 IFT140 IFT43 MNAT1 PLEC SLC25A10 SLC2A1 STXBP4 TTC21B UBE2V1 WDR19 WDR35 WIPF2
Column: mmc2.xlsx-Exp_4-gene

Genes (19): AARSD1 AASDHPPT ARPC5L CDKAL1 DVL2 ESS2 GALM HMGCS1 IFT122 IFT140 IFT43 MIF PVR STX8 TRIM65 TTC21B WDR19 WDR35 ZNF622
Column: mmc2.xlsx-Exp_5-gene

Genes (12): ENTR1 IFT122 IFT43 LRWD1 MT-ND4 RNASEH2B TIAL1 TTC21B TUBB4A WDR19 WDR35 ZPR1
Column: mmc2.xlsx-Exp_6-gene

Genes (73): ABRAXAS2 AHNAK AKAP8 AKR7A2 ALDH1L1 ANLN ANXA6 BDP1 C6orf120 CALML5 CAP2 CCDC124 CCDC8 COX6C CYP51A1 DDA1 DDX39A DIAPH2 DLGAP5 DOCK6 DVL2 ENTR1 EPPK1 FLVCR1 FOXG1 GCDH GMPPA GPR50 GSE1 GYS1 HDGFL2 HMGCS1 IFT43 IRS4 ITGA6 LIMD1 LMNB2 LRRC41 MAP2K1 MAP7 MAP7D1 MAP7D2 MID2 MOV10 NAGLU NEFM NFXL1 NME4 NUCB1 OXCT1 PAPSS2 PATL1 PFDN4 PLXNB2 POLA1 PPT1 PSMD10 RHOT2 RPL35A SCLY SH3GLB2 SNTB1 TAF6L THRAP3 TIMM10 TMSB10 TWF2 UBA3 UHRF1 USP48 WDR44 WDR70 ZBTB21
Column: mmc2.xlsx-Snps-gene

Paper: PMC11907452
